Paper: PMC6757181
Source: Rummagene, which extracts columns of genes from supplementary tables. Genes are given as human symbols even where the study used another organism, and not in the table's order.

Column: bsr-39-bsr20191503.nxml--Name
Caption: FLT1, SELE, and HGF were differentially expressed and regulated by miR-429/200a/b and miR-141/200c clusters (**Table 2**)  Hub molecule of differentially expressed miRNA-DEG-disease gene network in NEC in newbornhsa-miR-141-3phsa-miR-200a-3pKDRVEGFATNFEGFFLT1SELEIL6HGFTLR4IL1B
Genes (10): EGF, FLT1, HGF, IL1B, IL6, KDR, SELE, TLR4, TNF, VEGFA
